Gene lists read by software from the paper's tables and supplementary files (Rummagene). Names were converted to human gene symbols, whatever the organism studied; row order is not kept.

Genes (6): AHDC1 DEDD DUSP1 KRT4 PKHD1 SGO2
Column: fvets-07-552251.nxml--Gene
Caption: = 8 were all upregulated in the RMBD group compared to the KD group (**Table 5**)  Differentially expressed genes in raw meat-based diet fed dogs compared to kibble diet fed dogs after the diet intervention (n = 8)PIGRSLPIIGHM*IGLL5*CD79BASS1CBS*MRRF

Genes (7): ASS1 CBS CD79B IGLL5 MRRF PIGR SLPI
Column: fvets-07-552251.nxml--Gene_name

Genes (117): ABCD2 ADCY5 ADIPOQ AKT3 ANGPT1 ARHGAP24 ASPA BAMBI BASP1 BMAL2 BNC2 C8orf34 CA4 CAPN8 CAVIN2 CDO1 CHL1 CHRDL1 CLEC3A COL11A1 COL28A1 COMP CTHRC1 CYP27B1 DACH1 EGF ERG ERICH3 FAM120C FGF7 FHOD3 FNDC4 FXYD1 GALNT14 GLDC GLRB GPD1 GRB14 GRK2 GYPC H2AC12 HCAR1 HEPHL1 IRAG2 KLB KRT84 KRTAP27-1 LGALS12 LPL LY6G6D MAP3K15 MAPK13 MCOLN3 MFSD2A MKX MLXIPL MOSPD2 MPP2 MREG MTARC1 MYCN MYO3A MYOC NPTX2 NRP2 NRXN1 OSBP2 PADI3 PDE3B PECAM1 PFKFB1 PHLDB2 PLIN1 PLIN4 PLVAP PPARGC1A PROCR PRR5L PRSS53 PTPRZ1 PXMP4 RFLNB RFTN1 RTKN2 RXFP2 S100A6 SATB1 SCUBE3 SELENBP1 SELP SERPINA9 SERPINB11 SFRP1 SHISA2 SLC19A2 SLC1A1 SLC22A1 SLC39A10 SLC4A4 SLC7A11 SLCO5A1 SLIT1 SMAD6 SMOC2 SPP1 SRD5A3 STARD13 STOX1 SYNE1 SYTL2 TDRD12 TEK TGM6 THBS4 TIMP3 TRARG1 VLDLR
Column: Table_3.XLSX-AD_vs_He_in_common-Associated_Gene_Name
Caption: differentially expressed transcripts between groups were found by both EdgeR and DESeq2 (Figure 1A; **Supplementary Table 3**)  Differentially expressed transcripts, biological functions, and pathways after the diet intervention in atopic vs. healthy dogs  Click here for additional data file

Paper: PMC7596200
